Paper: PMC3869762
Gene lists read by software from the paper's tables and supplementary files (Rummagene). Names were converted to human gene symbols, whatever the organism studied; row order is not kept.

Column: pone.0083250.s011.docx-0-
Caption: (Spearman's rho = 0.402, p<0.012) and BCMA and TACI (Spearman's rho = 0.303, p<0.015) (**Table S3**)  Non-parametric correlation of standardized mean differences of micro-array studies. (DOCX)  Click here for additional data file
Genes (5): TNFRSF13C TNFRSF13B TNFSF13B TNFRSF17 TNFSF12
